Paper: PMC4514564
Gene lists read by software from the paper's tables and supplementary files (Rummagene). Names were converted to human gene symbols, whatever the organism studied; row order is not kept.

Column: v1.xml-Table_1-Gene
Genes (7): THAP7, COMT, CLTCL1, DGCR2, ARVCF, P2RX6, PRODH
